Paper: PMC2374713
Source: Rummagene, which extracts columns of genes from supplementary tables. Genes are given as human symbols even where the study used another organism, and not in the table's order.

Column: gb-2008-9-2-r46.nxml--Gene_name; gb-2008-9-2-r46.nxml--Unnamed_0
Caption: initial list of eight genes used in the synthetic dataset is shown in Table **3**  Prediction of number of transcripts per gene (synthetic data)Gene nameCASP2HNRPA2B1BCL2L1BIRC5TERTVEGFBAXWT1
Genes (8): BAX, BCL2L1, BIRC5, CASP2, HNRNPA2B1, TERT, VEGFA, WT1
